Paper: PMC11922831 (part 7 of 9)
Source: Rummagene, which extracts columns of genes from supplementary tables. Genes are given as human symbols even where the study used another organism, and not in the table's order.

Column: Table10.xlsx-FN1_monocytes-gene
Genes (1345): ASCC3, CHMP2A, RETN, SELL, TFEC, NPC1, ADIPOR2, EIF3A, MORF4L1, LY9, DBN1, BMP2K, GSR, LAMTOR2, LEPROTL1, CISD2, CAMTA1, ARHGDIA, GNB1, ETF1, CTNNA1, CYFIP1, TCF7L2, POLR2I, HEXB, FYRD1, MAPK13, VDR, TIMP1, TBC1D5, VEGFA, CKS1B, TRA2A, SWAP70, MRPL14, RPS15, MPEG1, APOBR, ST13, FGD2, VPS28, SHTN1, KIF5B, VSIR, MXD1, COMMD6, TXNL1, PGLS, NDUFS5, MT-CYB, NHLRC3, ZNF326, ATP5PF, GCC2, RPL12, PARP8, YTHDF3, NEK9, KTN1, SUSD6, MEF2A, EIF3J, OGFRL1, S100A11, ACTG1, CCT5, KDM4C, SELENOF, GLUL, CIRBP, ITGAV, MNDA, FYB1, DHDDS, IQGAP1, RAC1, MILR1, KIF1B, RPS12, DEGS1, ICAM1, SLCO2B1, RPS6KC1, PFDN1, VPS29, RASGEF1B, NUCLEOLIN, TSPO, RTF2, ARHGAP31, ATIC, NT5C, AGTPBP1, RPS25, SLC2A1, PPM1H, SSR3, SPPL2A, B3GLCT, CDC42SE2, TMCO1, MKKS, TRIM25, ESD, ABHD5, NDUFS7, NPEPPS, M6PR, RTN3, SYNJ1, OSTC, FMNL2, MYO9B, RNF13, DPCD, AGA, PFDN2, RPLP0, ACTB, LRRFIP1, RGS18, HAAO, RPL18, MMADHC, ABR, ARHGAP30, STAU1, PSMB3, ZNF593, TMBIM6, TNFRSF1A, ZNF76, ACO1, FCGR1A, CCDC50, FMNL1, TBXAS1, HK3, NDUFB10, SERAC1, CCL4, CACYBP, SLC5A6, MSR1, TMED5, HEATR5A, NASP, LGALS3, NDUFV2, HCLS1, WIPI1, MMP14, DRAM2, MT-ND1, ARF6, RPL35A, RPS24, PPARG, SLC30A1, F11, KCNQ1, TMEM131, RPS8, RPS19BP1, NCF2, PRDX1, NHP2, G6PD, GUK1, RPL35, STK4, SNRPD2, DDX60, RYR2, SLC37A2, IL1B, PLXNC1, THY1, DYNC1H1, CALM3, BASP1, GAPDH, NFKBIB, PIK3CG, NAA16, VDAC1, CPQ, RPL22, UNC93B1, CD5L, TMEM170B, MRPL40, VEGFB, DOCK8, ATP5F1E, CARD9, PDCD4, TCEA3, SDC4, SLC38A1, AHNAK, RAB8B, MAPK6, FLAD1, BECN1, SELENOW, FNDC3B, GFI1, BTF3, FXYD5, ARHGAP24, AP2A2, TNNT1, KYNU, AGPAT2, YBX3, EZR, CALR, KCNAB2, MSN, ATP6V1F, DPYD, EIPR1, TAF10, PIGK, MT-ND4L, HSBP1, LAMP1, AMDHD1, LGALS1, RAB4B, FAM20C, KCNN4, MTSS1, ADD1, RNF130, DENND4A, VEGFC, SCEL, EFCAB8, CALML4, PRNP, RBX1, TAPBP, ARHGEF10L, PTGER2, THEMIS2, RAB10, TGFB1, FLVCR2, VPS4B, PTPRE, ACADVL, LRP1, CANX, CERT1, SPCS3, PLEKHO1, RPL27, ADAM28, SOS1, ARPC5, GSAP, BRD7, ADGRE5, MGAT4B, NRP2, MGST1, EML4, TXNIP, FBXO42, GNAI2, EIF4E2, EXOSC4, SNRPG, TANK, SRP14, MAFB, GALNT2, TMEM53, NCOR1, ZDHHC18, JPT1, SLC45A2, CFLAR, SNX6, GK5, CD300H, CHD7, RNF144B, CCDC93, ATP6V0E1, BRI3, CD44, FCER1G, IDS, ANKRD9, NDUFB2, SERF2, PLBD1, NDUFA8, PRKCB, LRMDA, SDC2, TPD52, POC1A, RALGAPA2, NLRP3, KIF13B, SELENOT, H3-3A, ROCK1, IKBKE, MT-ATP6, PIK3R5, HPCAL1, RAB9A, ZCRB1, CLN5, JUND, SOAT1, VAMP8, KRTCAP2, NDUFB3, PYCARD, CSF1R, UBN1, RBM47, TMCC1, TPK1, CSTB, ZNF710, TENT4B, NIFK, KLF3, TMX4, CCT4, PDCD1LG2, PFKP, NFKB2, TPPP3, RPS6KA2, ATP2B1, RCC1L, RPN2, RHOA, PANK3, BIN2, ERC1, ISG20, SNRNP27, RNASEK, TET2, GALNT12, ACP5, EAF1, CALM1, STRAP, GNG2, RPS5, BAIAP2, ACTR2, PHYH, CAPG, PHF20, UQCRB, ARHGAP18, CIITA, MRPL28, DNAJC19, TPP2, SERPINB10, GNAS, RPL7, ANO6, OSTM1, FUCA2, CDC42, GCSH, EIF3H, TPR, MLYCD, ANKRD12, COX8A, PSMB2, CLIC1, LACTB2, SERINC1, ATP5PB, MTDH, CPNE6, GLO1, TBC1D22A, ERH, NDEL1, PPP1R35, AAK1, WDR1, SARNP, GNPTAB, BAZ1A, PIGX, RPSA, ARHGAP15, HSPA9, DPP7, CTSH, PGK1, COX5B, FLNA, SORT1, GGH, MRPL58, CLTA, APBB1IP, CDC42EP3, PSMB1, B2M, CAPZA2, MITF, MYO7A, ATP6AP2, ATP6V0B, SRGN, KCTD12, HSP90AB1, ACTR3, TBC1D9, RNASEL, PLEC, WDFY4, ATG3, ATP5F1C, LYST, CTSZ, IGF2R, SERPINA1, ARPC3, PRELID1, MRPS21, DOK2, UBL5, PAK2, ENPP5, LAMTOR4, ZSWIM6, UQCR10, ERP44, REL, NAGA, ANXA2, PDK4, PIK3CB, PLA2G7, TIAM1, PSME1, SMCHD1, GALK2, DNAJA1, NQO2, TGFBI, ARPC1B, TRIB1, NIBAN3, XRN2, UAP1, COPE, TMEM167A, CASP4, FBXO6, RGS1, ABHD17B, ETFB, CCS, ACSS1, PDIA4, DYRK1B, P4HA1, RDH11, RPS6KA1, BTG2, PTPRC, RPL5, TCF25, CD86, VMA21, DHRS7, CFP, CHP1, VGLL4, GNAQ, SMDT1, VCP, DIAPH1, WNK1, ACLY, MDP1, ADIPOR1, GADD45A, OSBPL1A, RSRC1, LAPTM5, PTK2B, COTL1, SAP18, PLAUR, RRP1B, PKIB, PPP4R3A, LRP8, FUCA1, PPP2CA, ETS2, FCGRT, EIF3M, STX11, EDF1, APOC1, FLII, RNASEH2B, IL1RAP, SH3PXD2B, ARHGAP10, NID2, STMP1, MTPN, GSTO1, FKBP15, SIL1, MACROH2A1, SYNCRIP, ZFAND3, PTGER4, PA2G4, SUB1, SEM1, GRK6, MRPL52, TIPARP, TPM3, MRPL15, RPF1, BLOC1S6, SPCS2, IGSF6, MAN2A1, MAML3, MGST3, SLC25A6, XPR1, PLEK2, PSMD8, GLRX2, PEMT, FBXO11, LY96, CLTC, SLC30A4, CTSD, CXCR4, GLRX3, OSTF1, EMD, SAMD9L, CD74, TRMT112, C1GALT1, CAMK1D, SYK, DYNLT3, CFL1, CTSS, SOD1, PSEN1, ARHGAP17, ATP5F1A, DNAJC3, CREB5, SNX24, PPA2, ADK, NFKB1, AP1S2, RIPK3, FES, RPL32, CTSC, UVRAG, PSENEN, GCH1, GSPT1, CORO1A, TANC2, WDFY3, ADRM1, AOAH, MT-CO3, IMP4, FRMD4B, RPL28, JARID2, RPS27, MARCHF1, ACSF2, LMO1, PDE4B, IFI30, NDUFV3, NUBP1, ALAS1, NPC2, AHR, ANOS1, NFKBID, RUNX1, LARP7, UBR5, SPIRE1, PPP1CA, DOCK1, VPS13C, ME2, DBI, GLS, KDM6B, MANBA, TRAPPC2L, BUD23, RELB, KCMF1, KLF6, PNPLA6, CAST, SSR4, SLC46A3, OSGEP, MARCO, TREM1, SLC11A1, PDIA3, DAB2, PPT1, RYBP, IL17RA, MBNL1, TENM3, ACSL1, CD48, SGPL1, UQCRC1, CD79A, ACSS2, RNF19B, MGAT4A, PSMA2, MRC1, S100P, SPAG7, NFE2L2, GPAA1, DNASE1L1, RIOK3, GOLGB1, RAB2A, PRR5L, METRNL, CHN2, GPRC5D, CLCN7, ASAH1, REPS1, GADD45B, AP2S1, NDUFA6, SLC16A7, TGFBR1, PSMB9, DDX5, MOB1A, CDA, RASAL2, RIDA, KDM7A, EPB41, POLR2E, CSNK1A1, BZW1, CD47, SH2B2, RAB13, PRPF40A, SGMS1, GABARAP, TRIP12, SH3BP5, GET3, RPS26, BBLN, VPS26A, PI4K2B, TPI1, CSNK1G1, NINJ1, SEC11C, RPL23, UBA52, APIP, HIVEP1, UFM1, PLXNA1, ATP5F1D, TXNDC9, NSMCE2, RTF1, HMGCR, RAB14, ATP10A, TMC6, S100A5, TRDMT1, AIF1, GTF3A, SIRT5, SERPINB6, ALCAM, GLCCI1, GUSB, GLRX, REX1BD, SDHB, ATP5F1B, GALK1, PTPN2, TLR2, ERGIC3, ZNF706, CTSB, NEK6, RIPK1, DDX21, NDUFV1, SUDS3, STXBP2, GAS7, ARHGDIB, SULF2, RNF181, CD9, OAZ1, SGK3, ARHGAP45, RBM8A, CDC123, SYNGR2, PHTF2, MRPS25, GLB1, PSMA6, XYLT1, TBL1XR1, TAGLN2, CD302, ENO3, RAB11A, LIMA1, CAB39, TBCB, MT-CO1, MPP1, CEP170, ZFR2, VPS41, NDUFS6, ALDH3B1, WDR7, CNN2, PABPC1, SEC61A1, RDH16, MYO1E, MAP3K2, FERMT3, DUSP11, KIF16B, DAPK1, GNPDA1, GMFB, UQCC2, APPL1, ABI1, PDXK, HERPUD2, MARCKSL1, TXNDC17, PPP1R15A, EIF3K, RREB1, ERGIC1, IL1R2, MAPKAPK5, FKBP5, SLC39A10, PSTPIP2, AMBRA1, RABAC1, VRK2, NAMPT, ATF6, NDUFB7, ST8SIA4, CSF2RB, RPL14, SCPEP1, ELOC, RAB1A, SRI, CS, BCAP31, EIF4G2, BPI, CAPN2, LRPAP1, BNIP2, GTF2F2, WASHC5, IL18, DNAJB11, ANXA5, HPRT1, FUNDC2, DCTN3, ACOT9, CD274, PAG1, GALNT1, PLAU, AMZ2, EIF3F, CNPY3, STK38L, CD83, PGM1, ZFP36, PSMA5, PTMA, RGS2, GLIPR1, CUX1, TCEA1, JAK2, DYNC1LI1, MAPK1IP1L, GLA, HSDL2, PSMD7, OSBPL11, RIPK2, LRRC25, SH3KBP1, IVNS1ABP, ACSL4, HINT2, HLA-DQB2, CPEB2, IL1RN, AHI1, PCMT1, SARAF, DENND1A, GGTA1, VASP, SEC61G, PARP4, ATP6V1H, CRIP1, MOCS2, CFAP298-TCP10L, ATP5IF1, MAP3K8, PGM2, CYRIB, SEPTIN11, LAMP2, SUCLG1, TMEM147, SRP54, NAXE, MYOF, SPI1, HBEGF, HOOK3, ZMIZ1, SLK, FGD4, CYBB, PSMA7, ADRB2, CCPG1, GPCPD1, PPIP5K2, VIM, CARD6, RPL11, ELOB, FTL, PSAP, IK, AQP9, ST3GAL5, MT-ND3, BANK1, RGS10, CXCL8, PRKN, RBP4, NLRP1, RAB21, UBB, TBC1D2, HIVEP3, CD63, YWHAH, ATP6V1A, CIB1, MSRB1, NDUFB6, TNS3, SLAMF9, GTF2A2, CYBA, HYPK, CD68, UBASH3B, FNIP2, SRP19, B4GALT5, FAR1, CCDC88A, NCEH1, CLEC5A, PPP1R14B, RAP1B, CD163, AURKAIP1, RAB7A, RNPEP, NAA38, VAV3, MARK2, HNRNPF, LSM7, NDUFS8, YEATS2, SH3GLB1, MYH9, NCBP2, NDFIP1, KMO, APOE, C5AR1, RPL13A, EEA1, LPGAT1, IRAK2, PCYT1A, YWHAB, RRP36, DBNDD2, TCP1, SLC39A14, TIMP2, EIF2S2, CYSTM1, MTAP, RPL36AL, PLOD3, KPNA4, RAB31, DSE, WIPF1, CSK, ABCA1, CD80, RPN1, ALPK1, PEPD, GFUS, SEPTIN9, RPS3, SCARB2, ATP6V1C1, COX4I1, NFKBIZ, LAP3, PSME2, HSP90B1, HVCN1, SH3BGRL3, ATG7, SIK3, SNX10, HNRNPAB, DAZAP2, BTBD9, MBOAT1, TMED3, PLCL2, MAPK1, GNA13, RAN, PDCD10, MT-CO2, APRT, DOCK11, USP3, TOMM6, TRPV2, FDPS, FNIP1, SQSTM1, ST7, MATK, SLC20A1, GRN, SERPINB8, HK1, APBA1, SNX7, GGPS1, PACC1, PTGR1, HIPK2, RASA3, POLR1D, TMEM165, RRBP1, EEIG2, HAVCR1, DNAJC13, MDH1, CILP2, OSM, NCKAP1L, GAB2, ARHGAP22, SNRPB2, ATP1A1, PFKFB3, MAN1A1, SLC46A2, SMC6, CLEC12A, TTC7A, ANP32A, DNASE2, FLOT1, CAT, FBP1, PHF20L1, TMEM223, SNF8, NCOA7, ELF2, CUTA, SNX2, LPCAT2, DNTTIP2, ABI3, PM20D2, EGR1, ITGAM, MIEN1, LSP1, LMAN2, TAP1, TMEM37, MT-ND5, GLCE, EBNA1BP2, CHCHD2, HPSE, LCORL, ELF1, TEX14, RACK1, TMEM144, TRAM1, SECISBP2, CYP46A1, CCNH, FOSB, TWF2, RPS11, AP2M1, DYRK3, PLCG2, PCNX1, FOS, S100A8, EIF6, ME3, SEC61B, BATF3, MGAT5, AGPS, CXCL16, TLE3, LGMN, PAXX, RPL22L1, GBA1, ZFAND5, MTX2, GMFG, YIF1B, NDRG1, PFN1, STOM, SMPDL3A, PPM1M, PI4K2A, GRK3, MARK3, SNX1, NFKBIA, RPS14, STK10, TMEM230, COMMD4, PPP4C, EMP3, UFD1, ARHGAP26, CLU, COX17, PLIN2, CNDP2, LCP1, LAMTOR1, CABCOCO1, CRTC3, CAMK1, ENO1, TNFAIP3, BLVRB, UBXN1, ARPC2, PDCD2, CCT2, MT-ND2, ATOX1, PGD, FAM204A, ITGAL, UBE2V2, MT-ND4, EIF1AX, ITPR2, TMSB10, NDUFB4, PDE3B, DHRSX, ARFGAP3, RGS19, CHMP4B, SLC6A6, ATP8B4, PIK3AP1, TKT, NANS, SEC11A, CLEC4E, BET1, LY86, DOCK10, NEDD8, PDCD6IP, SSB, WAS, FBL, CKAP2L, GNG10, GPX1, ABCG1, ANXA7, CTSA, PTPN1, SSR1, SNX8, ABRACL, PICALM, PTPN6, STX8, SLC25A5, AP3B1, TAOK3, TLR4, SOD2, GRK2, FRMD4A, TFPT, SNX3, LACTB, ANXA1, DYNC1I2, MRPL55, RPS28, RPL7A, PSMA3, FBXO30, FN1, NCF4, SPP1, VDAC2, PNPLA8, GPD2, SDF2L1, CXCL14, ATP5MC1, PHF10, TMOD2, MVP, RPL34, CTNNB1, SUMO2, NOP10, NUBPL, ETV6, CCNI, TNFSF13B, G3BP1, CTSK, NDUFB8, NAA10, EIF4A1, WIPI2, NME2, GLDN, BCL2A1, LMNA, ADAM17, CD38, NDUFB11, ATP6V1B2, RPL4, SAT1, SAMHD1, BTAF1, OAS2, MBP, ZDHHC12, HNMT, CHI3L1, LYZ, MRPL20, CLIC4, IMMT, LMNB2, ABHD17A, EIF5B, ANXA4, TCIRG1, PSMB5, FAU, SERPINB1, CDKN1A, HIF1A, CD37, LTA4H, ZC3H12C, SKP1, EIF1, MYCBP2, HMOX1, VCAN, GIMAP4, SKIL, RPS21, BRAF, GPR137B, ELL, CYTH1, PUS1, MRPL21, VSIG4, GPNMB, TLN1, TPT1, PRDX3, SUMF1, PLEK, MYO5A, CYCS, NPM1, PMEPA1, PSMG4, JAK1, SLC39A6, AKAP9, MICOS13, PITPNB, CCSER1, UROD, MRPS6, COQ10B, CA13, GRB2, ALOX5AP, SAP30, UBAC1, IKZF1, PFDN6, ADGRE1, RPS23, PCBD1, IL1A, UQCRQ, DOCK2, UBE2J2, EHD4, ARL14EP, FTH1, MAT2A, CCL3, PRDX6, GRINA, CD55, GBP1, TNFSF13, CPPED1, KIAA0930, HSPA8, ADAM9, ZEB2, PDE8A, OAZ3, MANF, COX5A, RPL3, ARL4C, GDE1, TOP1, LYN, ACAT2, OLR1

Column: Table10.xlsx-gamma-delta_T-gene
Genes (375): PER1, H2AC18, CRY1, STK17B, IKZF1, FRYL, HMGN3, PTP4A1, ELOVL5, CREM, SLC38A1, ATP10D, TRAF3IP2, SORL1, ZEB1, GPBP1, SLC2A3, TTC39B, DENND5A, INPP5D, SLA, HSPA8, RPS3, TIPARP, OCIAD2, CLINT1, ERN1, ARL5B, RPSA, NSUN6, SREBF2, DNAJA4, PLIN2, MYC, CCSER2, MYCBP2, LY9, PABPC1, FNDC3A, RPL35A, TRA2A, ACOT7, ODC1, JAZF1, PFKFB3, RPL35, KIF3A, NR4A3, GALK1, HOMER1, ITK, SDF2L1, LRRC1, FAU, BIRC3, FOSL2, RPL11, CXCR4, RPL15, CD48, RPL13A, ST3GAL6, COX11, SMAD3, KMT2E, RPS26, FLT3LG, PREX1, RLF, ZNF292, TXNDC12, TOMM70, PPP4R3A, USP3, GIMAP4, CHSY1, IGFLR1, TMEM41B, LYST, ATP8A1, EIF2AK3, CASS4, IL7R, DYNLL2, SERPINB1, NADK2, PTPRC, PRKAG2, CTC1, GIT2, CDC42SE2, CORO1B, RPL27A, DOCK10, FAR2, RPL9, DDX21, TNFSF8, UHRF2, SEPTIN11, ATF3, HLF, CSF2, RPS14, GLDC, CTSW, CCNH, IL27RA, SECISBP2, MUL1, CD3D, JUND, CHIC2, CEP135, LCP1, ADGRE5, MED12L, DYRK3, SEPTIN6, CAMK1D, RPS7, WDR37, RPS4X, BAZ1A, RALBP1, ZCCHC2, NT5C, ZFP36L2, DNAH8, ARHGEF28, ARMC8, RPS3A, ZNF622, GOLGA5, SMG7, RPL8, BCL11B, ARAP2, TBC1D15, NFATC1, GPR132, PLCL2, TSC22D2, RPS6KA2, CD7, INPP4B, RPS24, PTGES, RGS1, CRIP1, ABTB3, SEMA4D, STAT4, KDM6B, ANKRD13A, IL2RB, PPM1D, RPS15, CD37, NFKBIA, FYN, RPS5, DOCK2, GBP1, RPS23, HELZ, H2BC18, SPTY2D1, APC, SEC24A, RPS13, PPP2R3C, PDCD4, PTGER4, TNFAIP3, TNIK, ATP11B, CD226, RPL21, CYFIP2, RPS27, JPT1, RPL3, CDC27, INTS6, RPS21, CARNMT1, MAPK6, EEIG1, TESPA1, ZNF830, OSBPL6, ZBTB11, SRGN, GPR183, TIAM1, TET2, FGL2, RPL12, IRAK2, AHCYL2, PDE4A, RPL23, WAS, BACH2, RPS12, SIK3, RALGAPA1, IKZF2, CHD2, CYTH1, CARD11, SP110, CAMK4, PRLR, HMGCR, RESF1, CCND2, MAF, RPS18, RNF7, ZFP36, ANTXR2, NACA, SKAP1, RAB11FIP1, BTG1, RPS6, CYTIP, MAML3, RAP1A, HCLS1, RPL28, ADARB1, RPL18, ELF1, TANK, STK17A, SMC6, PELI1, CATSPERT, MFSD6, PLCL1, ITGB3, CD44, MGAT5, BHLHE40, CYRIB, EEF1A1, SATB1, PTGS2, CDKN1A, MED15, EML4, RPS17, GPSM3, SSBP4, TNFRSF18, NR4A1, CLIC5, CD69, RPS27A, PPARG, DOCK8, RPL10A, RAB27A, IKZF3, CNTRL, SESN1, LONRF3, RACK1, FOS, REL, SNRPD2, SCYL2, RPL22L1, NDEL1, CD79A, SYTL3, EMB, TOX, RPS15A, LAPTM5, SLC4A7, HMGCS1, KIF15, IL17RB, LLPH, JAK2, OSTF1, DENND1B, RPS6KA3, SAMSN1, SLC25A25, SC5D, PDE7B, FOSB, DIAPH1, ABRACL, CD274, ITGA4, KLF6, CD2, SUCO, ESYT3, RPS10, TRIM13, RNASEH2B, REV3L, ARHGAP30, DDIT4, RPL19, PWP1, ICOS, RIPOR2, RPL24, SEC61B, ARID5B, CDC14A, ETS1, CALML4, CRYBG1, FYB1, ARL4C, OXR1, ARHGAP15, RASSF1, TAGAP, HMGB2, HOPX, GOLGA7, PDE11A, FMNL1, GATA3, CRLF2, ABCC4, CCT2, GNA13, CDR2, SLC9A9, AHR, TPT1, RCN2, KLRG1, BIRC2, SLC4A4, SLC35A1, PAPOLG, KCNQ5, RPL13, EDEM1, RPS25, GNG2, NFKB1, RPL32, EDEM3, ABHD5, MCUB, ELL2, TRA2B, IL33R, NR4A2, SEPTIN9, LPAR6, ANKH, TRAF3IP3, CDADC1, PAG1, ARIH1, FAM107B, CORO1A, IL2RA, FNBP1, CLEC2D, STIM2

Column: Table10.xlsx-General_capillary_endothelial_c-gene
Genes (382): PPP3CC, MPZL1, SLC29A1, FMO2, RAPGEF2, AHR, HPGD, PTPRM, MYLIP, IGFBP5, GAS6, ADGRF5, CMTM8, SNRK, ADGRL4, COL4A1, ARHGEF12, ACKR1, GNB4, SNX25, MRTFB, RNASEK, DGKH, NFIC, ZDHHC14, AFF1, CYYR1, ARHGEF15, CD93, ACE, FGD5, SORBS1, HEG1, ACVRL1, TUBA1B, SPARCL1, TMEM156, MOB2, FYN, ST6GALNAC3, FMO4, ICA1, LYVE1, PRKD1, IDO2, ADGRL2, PLVAP, PCMTD1, DIAPH2, DYSF, FOXP1, CNN3, PAM, ICAM2, EDN1, DPH6, CSGALNACT1, MARCKS, FSCN1, CA4, RDX, RASAL2, FXYD6, TMEM88, AKAP13, PODXL, DNAJB1, TSPAN2, KLF3, SASH1, MAN2A1, AFAP1L1, IGF1R, SSH1, ZNF608, GPCPD1, RB1, UTRN, CTNNA1, CD34, FCHSD2, PPP1R13B, OSMR, HSPB1, KLF4, ITGA6, CAV2, LIFR, APOD, PRKCE, ESAM, CAVIN1, FAM222B, XDH, DLL4, ARL15, CCDC85A, PDIA5, STARD8, TMOD2, STARD13, PPA1, PLK2, TMEM54, FRYL, VNN1, SULT1A1, NEDD9, FNBP1L, YES1, MTUS1, SLC2A3, ACTN4, MLLT3, FCGRT, CYP7B1, PALM2AKAP2, PECAM1, FERMT2, ROBO4, SEC14L1, ARHGAP29, HIPK2, CADPS2, ARHGAP26, CDC42BPA, CADM1, BCAM, NFIB, LRRC36, CLIC2, TMTC1, PGK1, APBB2, ACAD9, ABLIM1, NOSTRIN, EMCN, SOX18, TM4SF18, RRAS, SMAD6, RALA, MEIS2, AKT3, HDAC7, IGF2BP3, LUZP1, FMO1, PITPNC1, UBE2L6, TOP1, NUMB, CMIP, TNFSF10, UACA, RGS3, RASGRP3, SNTB2, SPTAN1, BACC1, CLIC5, ADIPOR2, APP, MAP4K4, SLC43A3, PLCB4, ELMO1, ATP5PF, ETS1, TCF12, MYRIP, STXBP3, BMP4, AMPD3, KLHL5, SPTBN1, ASAP2, CTNNAL1, EPAS1, GDA, GNAS, TSPAN6, RHOJ, MYO1E, MSN, TINAGL1, EMP2, ZBTB16, GALNT18, RERE, DACH1, PTPRK, PTPN12, CDK14, KITLG, RALB, BCR, ZNF366, EXOC6, PRKCH, KIAA1217, LAPTM4B, GALNT10, NCK1, HSPB8, WARS1, MAOB, RASGRF2, FAXDC2, TGM2, MAP4K5, F8, PANK3, CD36, PIP5K1C, EFNB2, CALM1, SYNE2, CTBP2, LDB2, GNAI2, NEK7, H3-3A, GALNT15, SPTLC2, ARHGAP5, IL6ST, PPP2R5A, SPARC, CLEC7A, ILDR2, GPX3, RIN2, SH3D19, GNG11, TRPM3, TEK, ITM2C, CLIC1, HMGB1, MCTP1, PCDHGC3, ERBIN, ID3, VWF, ITGA5, QKI, MCC, PHLPP1, KDR, MYO6, GSE1, CEMIP2, TGFBR2, PLS3, RHOB, MYCT1, DLC1, RAPGEF5, AFDN, FLT1, PIEZO1, H2AZ1, ASB9, DDIT4, TLE1, SKAP2, TJP1, ADA, TMEM140, FRY, CDH5, BMPR2, RASIP1, ZEB1, PTMA, KANK3, PREX2, GARRE1, COL4A2, YBX3, CCND1, TMT1A, SLC16A9, SYNE1, JCAD, APOL5, C1orf54, TMEM132A, ARHGAP31, ADAMTS6, MTMR2, PTK2, TTC28, TCF4, GCHFR, ELK3, GRIA4, TBX3, PNP, DEPP1, RNF141, CALCRL, ACSS3, MEF2C, EGFL7, DOCK9, GGTA1, APLNR, KDM1A, MAP4K3, BICD1, TSPAN12, CD151, INSIG2, IGFBP7, KLF7, ARHGEF3, CTNNB1, PLEKHA1, ARHGEF7, CRIP2, SMURF2, BACH2, PALMD, WWTR1, AMOTL1, SMAD1, FLI1, ID1, PKP4, JAM2, MID2, MFSD2B, IRAG1, NSG1, CPNE8, LY6E, ZNF521, ITM2B, LRMDA, S1PR1, ZNF106, PHACTR2, RBMS2, TESPA1, IDO1, VPS13D, PTPRG, CALCOCO2, RBPMS, SWAP70, CDK6, TIMP3, NFE2L1, CTNND1, SRPK2, LGALS9, PLEKHG1, APLP2, PRICKLE2, LAMA4, PTPRB, FBXL7, RFTN2, ECE1, NEDD4L, PLCB1, PCDH17, DAB2IP, OPHN1, HGF, BTBD3, CP, CAV1, B2M, VGLL4, HECW2, PHLDB2, TXNIP, TPST2

Column: Table10.xlsx-Lymphatic_endothelial_cells-gene
Genes (535): DLG2, BZW1, CEP85L, ANGPT2, ARID1B, TRABD2B, PIEZO2, STRN, SCG3, CALD1, RPS28, EFNA5, GOLM2, INPP4B, DOCK1, NR2F1, MOB2, NCK1, PTGDR, SPTBN1, MTHFD1L, MARK3, HDAC7, DGKD, NBAS, GNG11, JMJD1C, SLC41A1, EIF4G3, STOX2, PIGK, MGLL, CAPRIN1, COL4A5, ARHGAP17, MLLT10, BTBD8, PPP3CA, ZNF532, CNN3, TRIM24, RBMS1, TBX1, ITGA9, MRC1, EPS15, NUDT4, DENND4A, CORO1C, KDR, ADAMTSL1, HMCN1, C1QTNF5, PARD6G, NUPR1, PPP1R2, HERC1, PACSIN2, RASA1, TMEM54, SEMA3D, ADAM19, SLC9A9, GRM8, LRIG1, RASGRP3, DEPP1, ST6GAL1, ZNF609, SMG1, GYPC, TPM4, LRRC42, SH3BGRL2, DLG1, STX18, DOCK9, SCD5, DAB2, RANBP2, PDPN, FLT4, CCSER1, MAPK3, ARHGAP31, PHF14, FZD6, FOXP1, SEPTIN9, CADPS2, SYNE2, GAB2, KIAA1217, CREB5, DNM3, FLNB, MED13L, RAB11FIP1, PROX1, FRMD3, SYBU, RUFY3, CTBP2, NUMB, DST, VIM, DIP2C, PRIM2, FILIP1, TMEM150C, CDH5, TSPAN18, ATXN2, SSBP2, KDM6A, PHIP, IL6ST, GJA1, HIF1A, FAM222B, FMN2, ADD1, ARB2A, FCGRT, RHOJ, ZEB1, MARCHF3, SLC38A1, RBFOX2, PLCE1, MAP4K4, COBLL1, MYCT1, S100A1, HDGFL3, SNX9, IGF1R, UNC13B, ADAM10, FRMD4B, CAPN2, TMOD2, CACNA2D1, TLE1, NXN, SELENOW, EMP1, GPM6A, KALRN, THSD4, PLXNA4, DYRK1A, HSP90AA1, CCNY, TRAPPC9, ABI2, NTN1, IFT43, TMTC1, LDB2, PTPN4, TANC2, LPP, NRP2, MAGI1, SRGAP3, PKIB, TUBA1B, RAB11A, EPB41L2, ARHGAP18, B4GALT5, SYNM, ELMO1, NLK, ZDHHC14, CFI, AMOTL1, LYVE1, TMEM117, PODXL, MACO1, KLHL4, RASIP1, UBE2E2, FSCN1, USP6NL, HMBOX1, MGAT4B, MICAL2, STON2, ABI3BP, GLG1, PLCB4, KANSL1, BAIAP2, TANC1, MAP1B, GOLIM4, PARD3B, EFCAB14, OPHN1, GLS, DOCK3, SNTB2, SNRK, ARRB1, ITPR2, KLHL5, DYSF, PPP1R16B, MAML2, TNIK, MAN2A1, PTPN12, MTSS1, GJC2, DAPK1, ARHGAP29, MYH10, LRRC1, SYNDIG1, NME2, PTK2, STK39, ASAP2, TIMP1, STK3, MPRIP, LTBP1, TRIO, TSPAN12, FGD6, PIEZO1, ITPKB, MT-CO3, PTPRM, SAT2, TGFBR2, CD9, MSRB3, ACTN1, MDFIC, YES1, OSMR, CDK17, ZFPM2, WWTR1, PTPRE, CLEC3B, CDYL, MEF2C, RELN, MPP7, ANKRD6, TSPAN9, APOLD1, MMP16, ACTG1, ASAP1, WWOX, GPIHBP1, LAPTM4B, ACAD9, NEDD4, TJP2, SH2D3C, KLF12, SEMA3A, LYN, CLEC10A, NHSL1, MAF, EFEMP1, SOX18, SH3RF1, RDH16, ELK3, CNDP2, EGFL7, DOCK4, MPDZ, TBC1D9, HOMER3, UNC5B, MID2, AVEN, PRCP, PEAK1, PACS1, MEIS2, SMTN, REEP3, RSU1, LRCH1, CYTH3, TNFRSF11A, PSD3, ADAMTS6, TJP1, CPNE8, TES, SNCG, DIPK2B, BLTP1, CALM1, ICA1, EXOC4, CHIC2, STARD9, FAM43A, USP31, ARHGEF7, TLK1, GOLGB1, CMIP, PDE7B, SLCO2B1, PTPN3, PARVA, GCNT2, DYM, S1PR1, SLC44A1, PKHD1L1, RNLS, LSP1, ARID4A, AKAP12, GALNT1, CDC42EP5, SMAD1, TBC1D4, ADD3, FBXL7, SH3GLB2, VPS13B, DENND2A, CDH13, GMDS, CSNK1G3, LGMN, ZMAT4, PCSK6, TIMP3, FBXW11, MAN1C1, UBE2E1, BCL6B, HSPB8, JMY, ABHD17B, DEPDC1B, QSER1, IGF1, MAP4K5, RNASEL, MTMR2, PARD3, CDC14B, ARHGEF12, PGM5, PTPN14, NR3C2, SLC2A13, WWC2, TTC28, ETS1, KLHL29, STXBP6, CCDC88A, PECAM1, AFDN, IPO11, BANK1, GAB1, GABPB1, SBF2, TMEM132A, ATP11C, OSTF1, SERPING1, TCF4, NOX4, SPATA6, VPS13D, NFIB, LHFPL6, SYN3, SULF1, IQSEC1, TSPAN5, KCTD12, EXT1, GALNT2, FGL2, UBASH3B, TSHZ2, CFAP298-TCP10L, PRSS23, CGNL1, EBF1, WNK1, YAP1, SNX24, GP1BB, KANK3, TCF7L1, AUTS2, CST6, NINL, FARP1, RNF38, KIAA1328, EXOC5, NCKAP1, AK5, APOD, CANX, PDLIM4, SNED1, TAL1, NFAT5, TCF12, IGFBP4, UBE2D2, NR6A1, ZNF704, MCUB, CAMK1D, ATRX, CDC42BPA, RAB11FIP5, RPTOR, NR2F2, ADAM12, THSD7A, RAPGEF5, PLEKHG1, SLC25A21, AFAP1L1, SMG6, FGD5, SERINC5, TTC3, CAST, EPHB1, ITIH5, NSG1, MAP4K3, NFIA, EMCN, PPFIBP1, STAB1, CHN1, SPRED1, F8, RALGAPA2, ADIRF, ITGA6, BCL10, SEMA6A, COP1, CSGALNACT1, LAMA4, BMP2K, DNAJC10, ZNF521, PDLIM1, SASH1, TFPI, ZNF407, MT-ATP6, RNF150, RASSF9, MBOAT1, ATP10A, GNG12, NEDD4L, TLL1, S100A13, PDK4, IGFBP7, RIN2, EHBP1, ACKR3, ZFAND3, ERC1, DPYSL3, MRPL52, HTT, LAMC1, PKP4, GAS6, PHLDB2, DAAM1, ANXA2, RALB, TEAD1, CDK6, USP25, FAM107B, GALNT18, MAGI3, SH3RF3, EPB41L4A, NFATC1, SLC8A3, NAV3, MAP3K1, YWHAH, S100A5, GLIS3, PPP1R9A, HEATR6, PAM, FAF1, STOM, VAV3, MGAT5, PPM1H, MAP7D3, SRGAP1, VTN, VSTM4, EMID1, FILIP1L, UTRN, RAI14, MYO9A, VSIG10, SSH1, ST3GAL5, IFRD1, CD109

Column: Table10.xlsx-Mast_cells-gene
Genes (192): SPECC1, STXBP6, VWA5A, SERPINB1, HPGDS, ATP6V0D2, CHN2, ADIPOR2, SKAP1, S100A5, ADRB2, MAPK13, TBC1D4, PDE4D, EEIG2, GNPTAB, ATP8B1, REV3L, LCLAT1, FRMPD4, ZEB2, ZNF804B, ATXN1, ITPRID2, CNTNAP2, PDCD1LG2, FCRL2, GCH1, PRKCB, FOXP1, ELK4, PPA2, ITPR2, ARHGAP24, CCSER1, NR3C2, ZBTB20, FRMD5, GNG2, PTPRC, ATP11B, WSB1, CMA1, KIT, EXT1, TGFBR1, SPIRE1, DDIT4, ARPC2, AHR, PDE1C, ACER3, FOS, PRKACB, CSF2RB, HAVCR2, NCOA7, KLF6, RHOB, MGAT4A, ABCC4, FCER1G, INPP5D, TESC, FUT8, PTGS1, TANC2, EDARADD, GCSAML, CYP4F22, PLCL1, MAOB, LAX1, HDAC9, GCNT2, BASP1, ZNRF1, TSPAN5, ELF1, TOX, FCER1A, PDE11A, SPRED2, FNDC3A, EMB, MS4A2, WWOX, OSTF1, GSE1, PTPN6, TIPARP, MAML3, GPM6A, NFIA, PPP3CA, LRMDA, TESPA1, ACSL4, ETS2, PDE7B, OCIAD2, AKAP13, DIAPH1, PHACTR1, NDFIP2, SPCS3, DBI, EPS8, PCDH7, TNFRSF18, ARHGEF12, JUND, TTLL7, PLA2G4A, NAALADL2, KCNC2, FGGY, STXBP5, MCTP1, QTMAN, EXTL3, INPP4B, MECP2, FOSB, NFATC2, CYTH3, TRPS1, HPGD, CD63, FAM184A, TRDMT1, BCAR3, STRAP, RCHY1, MEIS2, REL, DENND5A, ARL15, MT-ND4, TRA2A, RIPOR2, F2RL3, LPCAT2, ZNF521, SQSTM1, ANK2, IKZF1, ANXA1, EDEM3, RAB27B, LAMTOR4, FLI1, RFX3, ADGRE5, PRKAG2, GCHFR, SIN3A, CDKN1A, DENND1B, KMT2E, MAPK1, MTSS1, RPS6KA5, FKBP11, SLC8A3, NIBAN1, GRAP2, PTGS2, SREBF2, COBLL1, ALOX5AP, MT-CYB, MITF, RGS1, LSAMP, ST7, FCER2, DENND4A, RAPGEF2, MAGI2, LRRFIP1, CD44, PIGX, CELF2, ROBO1, RB1, N4BP2, SYTL3, CPA3, KPNA4, CHST11, DUSP10

Column: Table10.xlsx-Mature_DC-gene
Genes (489): SZRD1, KPNA4, CALM1, TNKS, SNX8, POU2F1, LSP1, TBC1D4, RASSF2, CXCL16, ZCCHC7, COTL1, NFATC2, MBP, UBR5, PKIB, ALAS1, KCTD20, ANKRD33B, METTL27, SREBF2, WDFY2, CFLAR, DIAPH1, CD48, DYNC1LI1, CRLF2, ZMYND8, PDCD1LG2, STX8, BPGM, NRIP1, CD47, NEURL3, FDPS, REL, SLC7A1, JARID2, NFKBIB, CORO1A, SAMSN1, DAPP1, TAP1, SMAP2, STAT1, ABTB2, DSCAML1, SLCO5A1, ARHGAP30, MOB1B, FUCA2, ARAP2, PPP1R9A, SERPINB9, ALCAM, MTPN, CCDC43, DENND4A, ST3GAL5, ARID4A, CDK19, KMT5B, NAP1L1, HIPK2, YWHAG, KIAA0513, QTMAN, DIABLO, FBXL20, ILRUN, CRIP1, CDC42SE2, LNPEP, TMEM131L, GPD2, CERS6, CD86, CFP, RASSF3, RELB, USP12, FMNL2, GNG2, ETV6, ZFP36L1, RYBP, NINL, ABCG1, ZNF782, SPRED2, DAPK1, KCNT2, HERPUD1, PSMB9, PLEKHG1, RP2, SQSTM1, USP3, SYNGR2, CYTH1, ENOX1, NCOA7, ZFAND3, PLCL2, MED13L, EPSTI1, MAP3K1, TANK, RAB11A, BACH1, ACTB, FAS, BTG1, PPM1K, SSH1, CAMK1, TAOK3, AKR1B1, PDLIM5, MRTFA, ARG2, ATP11C, SPPL2A, GPR157, FXR1, BAG2, TPM3, STK4, ASAP2, RIC1, NFYA, ERN1, VPS37A, DOCK10, ZNF608, INPP5F, MAP3K14, GBP1, PRKCB, CCNI, TMSB10, ADSS2, MARCKSL1, STRIP2, JPT1, SIAH2, GNB4, ARPC4, DPH5, GPX1, NFKB2, RNF130, PARP11, URI1, ANXA5, EZH2, CCDC50, NCOA3, PTPN1, CSNK1G3, ATP2B1, DDX6, ABCC9, SEC14L1, LAMTOR4, AMDHD1, LRMDA, FLT3, CYLD, SLC25A25, ITPK1, TNFRSF11A, LRRC8C, ST8SIA4, NFE2L2, CD74, SLC38A1, CDC42, ATXN7L1, HTT, CLIC2, SLMAP, CXCR4, NETO2, RREB1, PITPNB, IKZF1, PIAS3, CELF2, GAB2, RRAGC, XPR1, IRF8, NFKBID, NRG1, EHD1, IL18RAP, WEE1, PSME2, CIITA, TRAF5, ETV3, PRR5L, PTP4A1, RFTN1, PRKAG2, SIRAL2, MAP4K4, RELL1, PTK2B, GLRX3, NFKB1, B4GALT5, ZC3H12C, C1GALT1, BMP2K, SULF2, PAN3, MDM2, PTPRJ, PTEN, MITF, ACSL1, STIP1, ZNF366, VRK2, CYTIP, GPBP1, B2M, PLEKHO1, NFKBIA, GNA13, MACO1, SHB, PLXNC1, MILR1, BATF3, HERC3, GPR155, SLC41A2, UBAC2, STK17A, ATP6V1A, JAG1, RBM47, MTHFD1, CLCN5, SYNJ2, ACTG1, STK24, CLASP2, PRNP, TBC1D8, SKIL, FBXO11, DMD, PRDM2, SLC22A15, ARL4C, ADAM19, VEGFC, FSCN1, CHP1, BHLHE40, FNBP1, FCHSD2, DENND1B, FAM241A, VPS50, MSN, CCR7, GRK3, CD83, DIP2B, ATP5F1B, VWA5A, CCDC88A, ARFGEF1, RUNX1, PREX1, CCNG2, TRAF6, NUB1, DNAJB6, PDE4B, KPNA3, UVRAG, PIK3AP1, PLK2, PAG1, RABGAP1L, BASP1, RAB8B, APBA1, LYN, ANTXR2, CD40, RAB21, ATP1B1, NUAK2, STAU2, PFKFB3, FEM1C, CRYBG1, WIPF1, NTAN1, BIN2, PACS1, MVP, USP8, CYRIB, HIVEP1, MAD1L1, TTLL5, MTMR1, SESN3, TIA1, SWAP70, IL7R, SPI1, ZBTB18, ST6GAL1, VPS28, MT-CO1, GABPB1, ENPP3, CCNG1, ITGA4, TRIP12, GIT2, GABARAPL2, GPR183, CAB39, CCSER1, PAQR3, IFI30, PRELID2, IL23R, POC1A, SERINC5, GADD45B, CYRIA, PSMF1, RANBP3, TIAM1, WARS1, LAD1, ARIH1, CTSZ, LRRK1, SLAMF7, CTSC, SLC30A4, PARP4, MBNL1, INPP5D, NECAP2, IL18, SRI, CBLB, KYNU, CCND2, IRAK2, CNTRL, MARCKS, RAB30, DEPDC7, BCL2L11, ZFP90, ACTR2, CDYL, RBPJ, BIRC3, TOMM34, ATP6V1C1, LDLRAD3, RGS1, ARHGAP22, ZFAND5, DIXDC1, MRPS6, ISG20, UBE2V2, KLF12, CD80, CEP350, LCOR, ZEB1, OSER1, RASGRP1, CDKN1A, RALA, RAB9A, SH3KBP1, ZBTB10, RASSF4, TMEM176A, SLC22A23, ANKRD44, SINHCAF, JAK2, ELL2, IKBKB, FMNL1, NDEL1, BLTP2, CORO1C, TKT, EFR3A, RUFY3, CD274, WDFY4, ARHGAP31, CSF2RA, RSRC1, KDM2B, CEP120, PHF10, SEPTIN9, TBC1D9, FOXN2, GGTA1, LACTB, IL21R, PPM1B, PDE7A, CFL1, TBC1D22A, NKD1, NCOA4, NDRG1, GRAMD1B, ACTR3, PCNX1, ZNRF1, SMARCC1, NIBAN1, NLRX1, PRKX, VAV3, MRTFB, PCCA, TSC22D1, IRF4, IL18BP, SERPINB6, SH3PXD2A, IL4I1, MCCC1, MYH9, ST7, UBE2E2, NR4A3, SMARCE1, MYCBP, QDPR, BLOC1S6, LRRK2, TBC1D32, TMEM150C, SLC9A7, NEK6, LYZ, PCGF3, CHD7, TRAF3IP2, DOCK8, WNK1, RAP1B, EDEM1, IDO1, TRAF3, PIK3R5, JAK3, NCKAP1L, BCL2A1, KIF13B, TJP2, SERPINB1, SUCO, STX17, CUX1, TPD52, SRGN, SEPTIN6, KLF6, PTGER4, AFF3, MANBA
